Paper: PMC13715079
Gene lists read by software from the paper's tables and supplementary files (Rummagene). Names were converted to human gene symbols, whatever the organism studied; row order is not kept.

Column: JDB-18-e70276-s007.docx-0-Gene_Protein_annotation; JDB-18-e70276-s007.docx-1-Gene_Protein_annotation
Genes (7): CIC, FOXP2, INAVA, PRDM15, SLC43A2, UFD1, ZMAT5
